Paper: PMC12219191
Gene lists read by software from the paper's tables and supplementary files (Rummagene). Names were converted to human gene symbols, whatever the organism studied; row order is not kept.

Column: 41598_2025_4665_MOESM1_ESM.docx-0-Gene
Genes (5): PF4 VEGFA THBS1 IGF1 EGF

Column: 41598_2025_4665_MOESM3_ESM.pdf-0-Unnamed_0
Genes (6): PF4 EGF AKT1 VEGFA IGF1 THBS1
